Paper: PMC3359359
Gene lists read by software from the paper's tables and supplementary files (Rummagene). Names were converted to human gene symbols, whatever the organism studied; row order is not kept.

Column: pone.0037264.pdf-1-Unnamed_0
Genes (7): CXCL8, GAPDH, MMP2, MMP9, MT-CO2, TIMP1, VEGFA
